Paper: PMC9502060
Source: Rummagene, which extracts columns of genes from supplementary tables. Genes are given as human symbols even where the study used another organism, and not in the table's order.

Column: main.nxml--Gene; main.nxml--Score
Caption: (TWAS/PWAS), we identified five candidate directional anchor genes for SZ and one for BIP (**Table 1**)  Candidate directional anchor genes for schizophrenia and bipolar along with their associated drug-repurposing candidatesPCCBFADS1GRIN2ACACNA1CRPS17FES
Genes (6): FADS1, CACNA1C, GRIN2A, FES, RPS17, PCCB

Column: mmc2.xlsx-ST9-Table_S9_Protein_expression_blood_and_brain_pQTL_Mendelian_randomisation_results_for_schizophrenia
Caption: Document S2. Tables S1–S22
Genes (1124): SRR, POMGNT2, SERPINA4, UCMA, SEMG1, C1QL1, PNLIPRP2, WDSUB1, KDR, FAM171B, BCL2L13, FARS2, FDPS, GSTM5, RNPEP, UMPS, CSDC2, RNH1, THNSL2, RPRD1A, S100A13, LILRB5, IGF1, LACTB2, ACTR1B, TFG, ZMPSTE24, GDI2, EHBP1, RRM2B, LARS1, PYY, CAND2, DDTL, AMACR, CCL27, CCL4, SECTM1, QNG1, MAP1S, NTM, POGLUT3, TYMP, COL15A1, WFIKKN2, ARMC10, CCL18, CRISPLD2, PRRG1, NUDT19, GPNMB, MGP, PSMB1, KLK10, COMT, ICAM1, CARS2, ART4, UQCR10, APOB, PLAUR, COL18A1, FETUB, IMPDH2, SEMA5A, PSMB3, IL18, CA13, IL6ST, AACS, LRRC15, NUDCD1, PACSIN2, POFUT1, BAIAP3, CTSB, GPX1, ADH4, TBC1D9B, NT5C, SERPINA3, CBR1, PSAPL1, SCO2, CCL11, NCAM2, IL1RAP, ADIPOQ, HBS1L, NDUFAF2, TMEM132B, CNTFR, ALCAM, LMAN1, B3GNT8, GRN, LILRA5, OLFM1, EBI3, DECR1, TIMM21, PI16, LILRA4, DUSP23, PEPD, NID2, PITRM1, FAAH, RELT, CA8, GRID2, MPI, FARSB, DHODH, DNER, SLC2A11, FAM3B, STARD5, PDF, HAVCR2, ERAP1, QDPR, PBLD, NT5C1A, CLGN, LARS2, RNASE2, COCH, TBC1D13, TRMT61B, NAGPA, FLRT2, ANG, CNTN1, MIA, RMND1, MOCS2, QSOX1, CD274, CCL22, ERLIN1, RPN1, NANS, DKK3, EVA1C, IL27RA, F7, CLMP, GDF11, C3, GOPC, QSOX2, NIPSNAP3B, MRC2, ATP2A3, CYBRD1, FAH, PGM3, C5, PPOX, TREML1, SLC15A2, PCOLCE, BTD, ENTREP1, ENPP4, SCRN2, FCN1, EXOSC3, LZTFL1, PRSS2, LRRN1, C17orf78, APCS, RBBP9, FXN, ADSL, SIRPB1, LGALS4, AP1G2, WIPI1, PPP2R5C, CD14, HMGCL, MYORG, RLBP1, HIBADH, ARHGAP25, CCDC92, TIMP3, PLEKHA2, PCYOX1, SLC16A7, IL18RAP, CCN2, SPINK5, CLEC11A, SPINK1, SELPLG, CRYZ, CRISP2, SLC20A2, VPS36, MAN2B2, TRPV2, RCN1, CBLN4, UAP1L1, SIGLEC6, ACOT7, DGKQ, FDXR, SCARF1, MAPKAPK2, CD300E, CLYBL, SLC6A17, ADAM19, CNTN2, CNPY2, CDON, GPC5, SMOC1, ADAM23, NPTXR, APOBEC3G, MED1, LRPAP1, SERPINF1, CKM, SUSD5, MMP8, DUT, FGFBP3, RECQL, ADH7, SH3PXD2B, UBASH3B, TEK, RPIA, CCDC126, SERPIND1, TRAP1, LSP1, CST4, VWC2, IGLL1, KIF21B, DBNL, LHB, DPT, CSGALNACT2, PLXNA1, POMC, RSPO4, ENTPD5, AMY1A, NRP2, PLG, PDE5A, ESAM, PRELP, SLC25A24, JAG1, VAPB, NECAB2, IL10RB, LMAN2L, CA6, PIP4K2A, ICOSLG, TPD52L1, PRCP, XXYLT1, GBA2, FAM114A2, SAA1, FABP1, GART, MFGE8, GSN, COQ3, LSS, SIRPA, TNFRSF10B, HBZ, SIRT2, HDHD3, GSTO1, ARHGEF37, LACTB, CCL8, PGLYRP2, PSD, APOL1, THSD1, THBS2, PEAR1, ALPP, RHOT2, ACE, IGFBP7, PSAP, FARP2, BTNL8, FLRT3, D2HGDH, IFNGR1, MAN1A2, PRKG1, TIMP4, MYO6, JAM3, PDLIM4, CREB3L4, SERPINF2, CTSH, WWOX, TXN, YARS2, S100A5, SPAG7, GKN2, HSD17B12, GSTM3, CA10, PI3, SGTB, ERO1B, SFXN5, PPP3CC, TBCD, KLKB1, BST1, ABHD10, RNASE1, PLCL1, TGFB1, GLCE, NMRAL1, HIBCH, CFB, METAP2, FN3KRP, SEMA3G, RBP4, CNDP1, MSMB, CLN5, HDGF, BNIP1, SPINK2, ERLEC1, GALT, AMY2B, SNX32, CISD3, FCRL4, CNP, FUT3, ALKBH7, IGF2R, CXCL6, SPATA20, LILRB2, SERPINA1, TESC, CALCOCO1, IL7, PARL, FNDC5, RRM1, PTGR3, IL17RA, ACADM, P2RX7, GALNT16, AMPD3, ACOT11, C1S, PGM1, FAM20A, PTPN4, ADHFE1, SCG3, ANKMY2, AFP, NFASC, ANXA5, PLA2R1, SMIM9, CLEC5A, CST3, MPO, LY9, DECR2, CPOX, JMJD7, LONP1, CRLF1, AK3, VWA2, DRGX, KLK13, ECE1, PHYHD1, MKRN2, CST5, PTGFRN, LAG3, FMOD, RELL1, ATG7, GOT1, CDH13, GPD1L, APIP, RARRES2, LGMN, LRP8, FCN3, CFHR4, OSCP1, CRP, KCNJ9, C1QTNF1, C2CD2L, SCUBE1, CFH, NUDT9, ADAM12, B4GALT6, SCRN3, PPT1, PPIL3, CRTAM, CHCHD6, CD33, CPZ, BBOX1, NPC2, IL7R, COA6, TNFSF11, GGH, FGF2, FCRL3, LRRC4C, GSTT2, GP6, ME1, TEX29, NPTX1, DKK1, ARFIP1, SLC14A1, CDCP1, TSFM, ECI1, ASIP, ROR1, RETN, PNPO, SLC25A12, FUT5, PRXL2A, DISP2, PPP2R3A, CA4, OXT, EARS2, ARSB, HS6ST1, CD55, PPBP, PPAT, BLVRA, LAMC2, ANGPTL1, CTSS, TCN1, COLGALT1, CPNE1, RNASE6, CST8, DARS2, PIP, FAM162B, MFAP2, MMAB, CPB1, NUDT2, ABCG2, GP1BA, KIAA1549L, F11, ABHD11, DEFB1, GZMM, FAM221A, APOL2, PRSS22, MANBA, CCL2, CPNE3, ACP1, FCGR3B, IL15RA, OAF, ALDH2, ASRGL1, AKR1A1, RET, VTN, TMED8, ABCB8, TMED10, PSMB4, IFNLR1, C1QC, EDAR, IDUA, FAM171A1, DNAJC30, ECM1, SPON1, SPOCK3, NAALAD2, IGDCC4, OXNAD1, PPIL1, CNTN5, DHRS11, MTRF1L, VWA8, BPNT2, POFUT3, MTHFS, LIN7A, GNMT, ITPA, EPHB2, SMPD1, ATE1, PSMD9, PGF, GPC1, ACO1, CAMLG, DNAJA4, HNMT, ITIH1, SULT1A2, ADA, SERPINA10, ACADS, HSD17B14, RPE, MANF, C1QTNF3, PPA1, SEC23IP, ERMAP, IL18R1, DCC, RGMB, PLAU, OAS1, AZU1, CHRDL2, TST, INPP5B, PDIA4, TREM1, PAM, PENK, IGFLR1, SPARCL1, HSPB1, LRIG3, LMNB1, C9, TPMT, ACHE, GNLY, NUDT16L1, GMPPB, TAPBPL, CPT2, RCSD1, CLEC4C, TMEM132A, BPIFB1, CALU, TNFAIP6, TMEM106B, CAST, EPYC, PEBP1, EPS8L2, CD200R1, MATN4, GNG8, NPW, OSMR, ST3GAL1, FGF7, RIPK2, CORO1C, HGFAC, CYSTM1, TF, IFI16, SPOCK2, FASTKD4, CSF1, PKDCC, NTN1, UROS, CCDC127, TXNRD2, ADAMTS13, FLT4, REG4, UPF3A, RFESD, GSTP1, THG1L, NUDT12, COQ6, LGALS3BP, KITLG, C2orf69, SULT2A1, MRI1, TPPP2, SPINT2, TARS3, FGL1, RNASE3, NRP1, RIDA, SLC5A8, FTCD, KLRC3, CTSA, GRP, EGF, WFDC5, FCGBP, CLIC5, MCEE, TMEM132D, LGALS9, RAB6B, ENPP5, NAGK, RGS6, AKR7A2, PTN, OSBPL11, MMAA, ACP6, PLXNB2, XPNPEP2, OBP2B, ALDH5A1, MIMS2, EPHB6, ADH5, TTC38, MRPL10, MRS2, SFTPB, GALC, ISLR2, NQO1, SHISA3, HSD17B4, GLTPD2, PFAS, TCN2, ELAPOR1, MKRN1, MTAP, PTPRU, CHST1, C1RL, UST, CTRB1, AMBP, DHRS1, GALM, DHFR, ASPHD1, MBL2, GPX7, CCN5, LPA, KLK7, BHMT, TEPSIN, CLEC1B, SULF2, THEM4, LGALS2, RARRES1, ECH1, POFUT2, CLEC12A, ADO, IL23R, ST3GAL6, NMNAT3, CCL1, CCL15, TMEM190, HJV, SEMA3C, BPIFA2, FASTKD5, ABCA5, HINT1, OSCAR, LIPN, NT5DC3, SPINT1, GDPGP1, GCAT, PROC, ATP1B2, FAM3D, SLAMF7, TXNDC15, GFM2, SHMT1, LCT, HAGH, DHRS4L2, CST1, DMAC2L, IL12B, S100A4, SOCS3, IL16, IFIT5, TIRAP, PRDX6, SERPINE2, GOT2, NUDCD3, LXN, PPID, PDGFB, LPO, PZP, CLEC3B, RELCH, NTN4, IL17RD, APMAP, NME1, SNCG, CCL23, SLITRK3, CFI, PROK2, HPSE, WARS1, DHRS4, LPCAT2, ATP13A1, RAB3D, NQO2, MVD, MMP10, ECHS1, C1QTNF5, LRRC40, RNASE4, ASPH, RNF141, HBG2, SLC7A8, PFKM, CMC2, SCFD1, SHANK3, CCN4, B3GALT6, HHATL, APRT, COQ5, MMP1, DKK4, SFXN3, BCAN, CBR3, MCCC1, HP, SERPINA11, MAN2C1, CD300A, ESD, SIRT5, CAPG, S100A7, CCL14, CD300C, TIMP1, ADAM22, NUDT6, ALDH18A1, TIPRL, RAB37, STXBP6, GSTT1, TNFRSF11A, PDIA3, SCP2D1, MASP1, SELP, GSTA1, ETHE1, CXCL11, LYRM2, TTLL12, EPHX2, KIAA2013, RAB27B, PCBD1, DPP4, IL1R1, B3GLCT, SEMA4C, ACOX3, AKR1B1, ASL, CCL25, PIP5KL1, CST6, FRZB, UNC5D, PGM2, CALCOCO2, COL1A1, FCER2, SUMF1, GDPD1, IL11RA, MCTP1, SPINK6, ALDH9A1, NFXL1, CXCL10, MTPAP, ISG15, POGLUT1, SELENBP1, CNNM2, CISD2, TXNDC12, LY6H, AUH, IL5RA, QPCT, PLSCR4, F13B, FSTL1, ORM1, DLL1, HSDL2, CACNA2D3, CEL, LRPPRC, VSIR, GLRX2, BKGD, REG3G, TRIM47, ADA2, CCL21, ATIC, LRP12, CREG1, CCL16, SARM1, CTSF, CCNH, CXCL16, CD5L, DEFB119, KLK8, CCL17, MLN, CCL3L1, ULK3, CZIB, AHSG, VWA5A, SWAP70, PXDN, HBEGF, GUF1, MAP2K2, ANXA11, REG1A, ACOT8, FCN2, IL17RB, H6PD, SPINT3, RGMA, NTPCR, GFRA2, TXNDC5, CA1, ADCK1, AK5, CCL28, C4BPA, NT5E, CPVL, SELL, FAS, DPP7, CD7, NR1D2, CTSC, TKT, QRSL1, MGAT2, CPA4, MTHFR, DYNLL2, MICAL1, GAA, PDGFRA, FCRL6, EFEMP1, CD163, ITIH5, MAN1C1, PANK2, NELL1, NIT2, THBS4, PDCD1LG2, LECT2, MANSC4, NMB, CYTL1, NEGR1, DPYSL5, MISO1, PDCD5, CHIC2, CFHR5, IDO1, MECR, CPQ, SCLY, XCL1, PTHLH, LILRA3, KHK, CPB2, VAV1, TPST1, C7, CHL1, ADGRE2, TPST2, SIRPG, SLC1A4, GFRA1, CD59, PLAT, DSG2, ENDOU, PTGR2, GNPTG, LGALS3, L2HGDH, TP53I3, FLOT2, TFF1, PGS1, DCAF6, TSTD1, CES1, PLCG1, SAT2, QPCTL, CDSN, AGT, DYNLRB1, IL25, WFDC1, IDH3A, PMM2, HPX, MXRA7, TIMP2, HDHD2, PLA2G4C, CCDC91, LYPLAL1, SFXN4, LRP11, CRTAC1, SIDT1, LILRB4, GP5, SURF1, CASP3, AGL, ARSA, SAMM50, ALDH1A3, SPON2, EMC4, LSAMP, HPGDS, UCHL3, GOLGA3, NPPB, NTRK3, CCL4L1, PLEKHA7, CAB39L, ULBP3, DHRS7, NME7, BPI, PMP2, IL1RN, SCIN, LCLAT1, ENPP7, FN1, SHPK, NAAA, GNRH2, CHIT1, MMP7, ART3, MMP9, MMUT, GCDH, GIMAP4, JAM2, ASS1, PDIA5, HDDC2, PTGDS, B4GALT1, PRTFDC1, MUL1, L3HYPDH, RABEP1, DHX8, CSF2RB, IL1R2, TOM1L2, MADD, PGLYRP1, SNCA, HYI, POSTN, BCHE, APOA1, SCRG1, MCAM, SHBG, PLXNC1, ALDH3A1, ERAP2, BMP6, LYRM4, AOC1, GLRX5, SIGLEC9, HSP90B1, MANSC1, TFRC, RTN4R, BOLA1, GNB1L, RAD51D, VEGFA, TRIM65, GSTZ1, SVEP1, SEMA4D, DEPTOR, TIE1, COLEC12, NPNT, CST7, ALPG, ARHGEF10, SOD3, DCBLD2, RSPO3, SCARF2, NCAM1, WFIKKN1, SYN3, NDUFAF1, RMDN1, CST2, CCL5, PREP, AFM, MLYCD, ATP1B3, GTPBP10, CYB5R3, ENTPD1, CD82, FECH, COQ7, TGFBI

Column: mmc2.xlsx-ST10-Table_S10_Protein_expression_blood_and_brain_pQTL_Mendelian_randomisation_results_for_bipolar_disorder
Caption: Document S2. Tables S1–S22
Genes (1161): PI16, RBBP9, NAGK, CST4, CXCL6, UBASH3B, RBP4, GSTA1, SERPINA10, MMP10, NDUFAF2, INPP5B, NPNT, SERPINA11, CD14, LHB, TAPBPL, CLEC3B, KIF21B, MANBA, APOB, LGMN, BST1, NECAB2, AUH, SLAMF7, FTCD, PCOLCE, SEMA5A, MMAB, ECH1, SEMA3G, IGFLR1, HAGH, PPT1, CTSC, TSFM, HSDL2, FCN2, ALDH2, SPINK5, EPHX2, EPHB6, ATE1, ORM1, PGS1, MFGE8, NANS, CRISP2, GFM2, SLC15A2, PPP2R3A, PRDX6, IL17RB, HMGCL, PRRG1, CHRDL2, ADAM12, GSTM3, EFEMP1, FCRL6, ASL, NRP1, PLAU, TIRAP, TRIM65, EMC4, CNNM2, LILRA5, DHRS11, C5, CCL5, ESAM, PLCL1, CISD3, ADO, CLN5, SEMG1, TBC1D9B, ABCG2, CST7, PGLYRP2, OSBPL11, DCBLD2, SFTPB, PLEKHA2, METAP2, FCN1, CCL17, COL18A1, CD7, ERLIN1, SCP2D1, ALKBH7, LECT2, DSG2, NTN1, CCN5, XXYLT1, IL10RB, DGKQ, CD274, SPON1, CSGALNACT2, CRYZ, APCS, IGFBP7, ATG7, PCSK9, CCL1, TRPV2, ARHGAP1, POSTN, BPIFA2, CCDC127, SPINT2, POGLUT1, CTRB1, HSP90B1, CRTAM, NUDCD1, TXNDC5, CRLF1, REG1A, CCL25, IL25, RNPEP, CA8, RNASE6, CALCOCO2, IL7, GSTM5, CXCL10, MCEE, WFDC5, OSMR, MED1, STXBP6, KDR, SHANK3, DYNLL1, RSPO3, JAM3, LRRC40, B4GALT6, NPTX1, RELL1, COLEC12, FDXR, NT5E, BLVRA, CCDC126, CZIB, PIP, ALDH18A1, RNF141, LYRM2, ABCB8, MTHFS, CLYBL, FLT4, ALPP, TFF1, GABBR2, DPT, C1RL, TBCD, CYB5R3, GNG8, FAH, ADA, ENPP7, CCDC91, ATIC, THG1L, MRS2, ANXA5, LGALS4, SIRPG, FCRL4, CHIT1, LRRN1, CCL15, NUDT16L1, CYTL1, ECE1, ADM, LILRA4, MAPKAPK2, PBLD, MMAA, SEMA3C, CFB, MGAT2, F13B, PPBP, CLEC1B, RNASE1, CCN2, CCL16, TEPSIN, ENTPD1, PXDN, KIAA1549L, IL7R, PTPN4, PTPRU, SLC5A8, ULBP3, ABHD10, SPAG7, LMNB1, CD163, NAGPA, NUDT12, SPINK6, PKDCC, LIN7A, CXCL11, HPSE, NR1D2, TMED10, QPCTL, SAMM50, PPIL1, CCNH, NRP2, SIRT5, GOT2, CCL27, BTD, POFUT3, FGF2, HDHD2, FCN3, PRTFDC1, SLC2A11, CST1, GRP, POMC, ACP1, AMPD3, HIBADH, LZTFL1, SFXN5, PLAUR, LGALS3BP, XCL1, THBS2, TMEM106B, BHMT, IL1R2, KLK10, SUSD5, ALDH3A1, CCL22, CNP, ICOS, B3GLCT, FAM3D, ACP6, AOC1, MYO6, GSTT1, CCL18, ANG, CCL21, GGH, ACOT11, NUDT9, LYRM4, CACNA2D3, FARSB, DHRS4L2, CCN4, TMEM132D, ARMC10, ALDH9A1, TNFAIP6, CD300A, SAA1, TXNDC15, ATP13A1, SELENBP1, SIGLEC6, NIT2, CTSA, KCNJ9, MANSC1, DHRS4, THBS4, TFRC, EBI3, PLAT, PLCG1, RARRES1, CRISPLD2, GSTZ1, SCG3, TOM1L2, IL1RN, ENPP5, FSTL1, CMC2, MANSC4, MAN1A2, TTLL12, PIP4K2A, DUSP23, DEPP1, S100A5, S100A4, QRSL1, IL16, FUT3, MAP2K2, APOL1, CDH13, HSPB1, ALDH5A1, LILRB5, SLC16A7, GNPTG, UST, NQO2, LRPAP1, TYMP, CORO1C, CA6, CSF1, QSOX1, LACTB2, XPNPEP2, VWA2, ASMTL, MIA, HAVCR2, COA6, QSOX2, TRMT61B, NDUFAF1, MASP1, SEMA4D, LRRC15, RCN1, OSCAR, PLXNB2, RAB6B, MMP8, FMOD, CA4, NMNAT3, CARS2, F7, RTN4R, VEGFA, PDLIM4, NLGN2, FAM20A, GFRA1, CBLN4, PSG3, HDGF, KLK8, CCL4L1, RET, PIP5KL1, NMB, C2orf69, AHSG, RAB3D, DECR2, ACADM, PROC, PLXNC1, GOPC, NUDT19, YARS2, MICAL1, LACTB, ISG15, ADH7, APOA1, SNCA, PEPD, MRC2, SPINK1, CNPY2, DRGX, NPW, GAA, GNRH2, PTGDS, DMAC2L, FAM3B, HPGDS, VWA5A, PPP2R5C, MKRN1, CFHR5, CA1, RAB27B, FABP1, IL18RAP, CST6, PLSCR4, RNASE2, SLC6A17, LRPPRC, TP53I3, SIDT1, CDON, ART3, PGLYRP1, RELCH, KIAA2013, DARS2, ERMAP, FASTKD4, FXN, FAM114A2, GSN, CNDP1, DNAJA4, CREB3L4, SCIN, EPS8L2, TIPRL, LILRB2, AMY1A, NTRK3, CLIC5, DKK1, GCAT, SPINT1, TESC, PLG, ACE, PEAR1, CKM, TMED8, CPVL, PDGFRA, GPD1L, GMPPB, CPB1, CCL3L1, HGFAC, CFH, BKGD, GOT1, PDIA5, HHATL, HBS1L, COQ6, ERO1B, FAM171B, UROS, SELP, RCAN1, KLKB1, WARS1, DEFB1, COL6A1, ENTREP1, TCN1, DISP2, NELL1, MPI, MAN1C1, ADSL, FARS2, NT5C1A, PARL, RLBP1, SRR, IL18, SNCG, GP6, MVD, HSD17B4, CTSH, CRTAC1, GLTPD2, GART, GP1BA, CST5, RARRES2, SIGLEC9, POGLUT3, ST3GAL1, NTM, RHOT2, L3HYPDH, CAPG, IL6ST, CFHR4, CRELD1, HSD17B14, C17orf78, FN3KRP, DHFR, OXT, PNLIPRP2, ENTPD5, IGFBP5, ATP1B3, GP5, CPA4, CLPS, MMUT, CBR1, ECHS1, IL23R, MIMS2, SHPK, SMPD1, LMAN1, ACADS, LYPLAL1, ABHD11, TRAP1, NPC2, GRID2, SPARCL1, CNTN1, FETUB, PPID, TIMM21, ADAMTS13, AMY2B, PSMB4, MOCS2, VTN, SEMA4C, WIPI1, HDDC2, SCARF2, LSAMP, SELL, ACTR1B, AGT, CCL11, PGM2, PDCD5, SH3PXD2B, RPE, ASPHD1, GNB1L, SELPLG, SULT1A2, TXN, PDE5A, AKR7A2, MCTP1, BAIAP3, MKRN2, IL1RAP, LGALS3, HYI, CAST, ABCA5, SWAP70, PREP, CSDC2, ARSA, ICAM1, LYG1, VEGFC, SIRT2, CLEC5A, ENDOU, TPST1, TIMP2, IFNGR1, TMEM190, ELAPOR1, NME7, GPC1, GUF1, IFIT5, FAM171A1, ATP1B2, PSAP, BNIP1, TXNDC12, SCRN3, MANEA, AK5, DBNL, C1QC, FGF7, CALCOCO1, RPIA, DPP4, CCL2, PTHLH, TREM1, MANF, CPT2, VAV1, TREML1, CHIC2, CPZ, PRTN3, C3, PTGR3, IDH3A, MSMB, IL5RA, CREG1, PSD, HDHD3, MAN2B2, OAS1, IDUA, SVEP1, APMAP, RRM2B, KLK13, BCAN, CD5L, CLEC12A, IMPDH2, MXRA7, CAB39L, SYN3, CASP3, PGM3, LPCAT2, COL1A1, ACOT8, RNASE3, VPS36, SULT2A1, TKT, AMACR, CCL28, RRM1, VWA8, LSS, HSD17B12, LGALS2, KITLG, B4GAT1, PFAS, CHCHD6, RFESD, CCL4, DYNLL2, TREML2, SPINK2, ENPP4, HIBCH, ADAM19, GDF11, NUDCD3, NPPB, CLGN, EPYC, EGF, SPINT3, CEL, GRN, SFXN4, GDPD1, HNMT, BMP6, GSTO1, LCT, RECQL, DHODH, RMND1, IGF1, TXNRD2, ASRGL1, ERAP1, ADIPOQ, PAM, FNDC5, FRZB, CPB2, MGP, F11, NQO1, NEGR1, PENK, CTSF, SERPINE2, IFNLR1, PDGFB, CISD2, FAM221A, PGF, C1QTNF3, DPYSL5, RGMA, MTRF1L, NAALAD2, TRIM47, NT5C, PDCD1LG2, PEBP1, MCAM, AGL, COQ5, TPMT, ACOX3, RGMB, SLC1A4, PCYOX1, MMP7, PFKM, EDAR, PDIA4, MTHFR, GKN2, QDPR, DPEP1, PLXNA1, FDPS, ASS1, RPRD1A, UPF3A, AFM, ISLR2, SLC7A8, H6PD, LMAN2L, LARS2, AIFM1, LSP1, DUT, SPOCK3, GBA2, GFRA2, MUL1, PPA1, CCL8, PSMD5, CST3, NME1, CPNE1, ROR1, D2HGDH, LRIG3, ADH4, GDI2, COLGALT1, HINT1, ITPA, F10, SCLY, MPO, LILRA3, TF, RAB37, NFXL1, FGFBP3, PRSS22, SLC20A2, SPOCK2, FAAH, AKR1C1, SEC23IP, TPD52L1, PTN, LAG3, IL17RD, BCHE, PDF, CYSTM1, GZMM, OXNAD1, SPATA20, APOBEC3G, AZU1, DEFB104A, FAS, LPA, IL12B, GTPBP10, CCL14, NCAM2, CTSB, DPP7, RGS6, TPST2, MAN2C1, SGTB, UGT1A6, ARHGEF10, CD33, TIE1, SMIM9, CNTN5, CNTN2, SULF2, ALDH1A3, CD55, CHST1, NFASC, P2RX7, ADAM22, IL11RA, AACS, VAPB, PZP, CAMLG, RIPK2, FAM162B, SERPINF2, MECR, IGF2R, IL1R1, THSD1, STARD5, DKK3, ADH5, CLEC11A, COL15A1, PNPO, ADGRE2, SHBG, ME1, C4BPA, LRP11, PANK2, SIRPB1, LARS1, HBZ, GOLGA3, CA13, TTC38, LRRC4C, SIRPA, C1orf56, FARP2, MMP1, MFAP2, HS6ST1, RIDA, PPAT, DYNLRB1, AP1G2, DKK4, BOLA1, GALT, TGFBI, CTSS, PGM1, PACSIN2, CRP, ANKMY2, LXN, ST3GAL6, NCAM1, NT5DC3, NPTXR, PRKG1, SCRN2, WFIKKN2, VSIR, TCN2, ARFIP1, ECM1, CD59, MLN, NOG, COQ3, RSPO4, SOCS3, SMOC1, COQ7, BCL2L13, PMP2, DCAF6, THEM4, GIMAP4, LRP8, ANXA11, WWOX, ULK3, CAND2, SPON2, LILRB4, KLRB1, OAF, PRXL2A, L2HGDH, ASPH, ANGPTL1, RABEP1, PPOX, JAM2, GALM, MAPK13, FECH, APOL2, WFDC1, AMBP, ATP2A3, PCBD1, CXCL16, UMPS, SCO2, DEFB112, FCGR3B, PMM2, NTPCR, JAG1, SFXN3, DLL1, GSTT2, LRP12, ADCK1, DDTL, UCMA, MMP9, TEK, ICOSLG, RMDN1, TEX29, MTPAP, REG4, PHYHD1, SAT2, C7, B3GNT8, NTN4, LPO, CD82, VWC2, LCLAT1, NCR1, ERAP2, RPN1, KLRC3, SARM1, TARS3, SNX32, ESD, ITIH5, THNSL2, MRPL10, DCC, CD300E, EHBP1, PDIA3, C9, NUDT2, APRT, S100A7, IGLL1, B3GALT6, RELT, NIPSNAP3B, PLA2G4C, EARS2, MBL2, SCFD1, PSMB1, FUT5, ART4, MRI1, FGF8, GALC, B4GALT1, TSTD1, CD8A, CNTFR, CCL23, ZMPSTE24, PPIL3, TGFB1, BBOX1, BPNT2, IGDCC4, FCRL3, LONP1, CBR3, TMEM132A, CDCP1, KLK7, ADA2, PSMD9, ARSB, MATN4, SERPINF1, CES1, OLFM1, FGL1, CST2, CD300C, UNC5D, AK3, GLRX2, SHMT1, CPOX, COCH, QPCT, SECTM1, WFIKKN1, CD200R1, TNFRSF11A, HP, CPQ, MCCC1, DECR1, EXOSC3, CPNE3, BPIFB1, IDO1, ERLEC1, EPHB2, BTNL8, ACO1, LAMC2, HBEGF, TPPP2, EVA1C, ALCAM, FCGBP, SLC14A1, HPX, RNASE4, UXS1, ARHGEF37, TNFSF11, C2CD2L, PLA2R1, JMJD7, CFI, APIP, DHRS7, PRSS2, ALPG, LY6H, TIMP4, DHRS1, DNAJC30, ARHGAP25, GLCE, KHK, C1QTNF1, FASTKD5, C1QTNF5, GNLY, LGALS9, SLITRK3, POMGNT2, NUDT6, IL15RA, MTAP, CST8, DEPTOR, DHX8, TNFRSF10B, SCARF1, IL27RA, S100A13, NAAA, NID2, SCRG1, REG3G, RETN, C1S, FLOT2, PYY, ACHE, UAP1L1, HJV, ETHE1, PROK2, POFUT1, UQCR10, FCER2, PI3, PTGR2, UCHL3, MAP1S, CCDC92, GLRX5, MLYCD, IL18R1, MISO1, PSMB3, IFI16, QNG1, PPP3CC, NMRAL1, GPX7, FN1, SUMF1, SCUBE1, PSAPL1, CA10, DEFB119, PLEKHA7, C1QL1, BPI, SERPINA4, SERPINA3, DNER, ITIH1, TIMP1, GCDH, RCSD1, ST6GALNAC6, TBC1D13, FLRT2, SERPINA1, PITRM1, ACOT7, CYBRD1, ADAM23, SIGLEC12, LIPN, GSTP1, AKR1A1, ECI1, GALNT16, SHISA3, SERPIND1, PTGFRN, ADHFE1, GPNMB, CALU, WDSUB1, AKR1B1, HBG2, SLC25A24, CLEC4C, RAD51D, TFG, SURF1, RNH1, MADD, CSF2RB, COMT, OSCP1, GPC5, GDPGP1, ASIP, AFP, OBP2B, SLC25A12, LY9, CHST12, CLMP, CHL1, TST, IL17RA, GNMT, SOD3, FLRT3, CDSN, MYORG, TMEM132B, GPX1, TIMP3

Column: mmc2.xlsx-ST14-Table_S14_Lists_of_genes_for_the_defined_networks_using_each_candidate_directional_anchor_genes_as_seed_genes
Caption: Document S2. Tables S1–S22
Genes (83): GNGT2, CACNG7, CACNA2D3, FKBP1A, CALML5, CALM1, HSPA2, GNG11, CALML4, CACNB4, PRKG1, STAC3, CATSPERB, CACNG3, CATSPER4, PRKACB, GNB1, GNG5, CALM3, NOS1, PPP1CB, GNB5, GNB3, CALML3, GNG8, SYT5, CACNA1C, GNG12, PPP1CA, PRKACA, GNG10, CACNG1, GNG3, CATSPER1, CALML6, STXBP1, SNAP25, CACNA1S, PPP3CA, GNAI2, STX1A, GNG2, CACNB3, CACNG8, CACNA1D, CATSPERG, CATSPERE, CACNA2D1, CATSPERZ, CACNA2D4, GNG7, CACNA2D2, CATSPER2, GNB2, CACNG5, CACNA1A, INS, CACNG2, CATSPERD, NCAM1, CACNG6, PPP1CC, PPP3CC, PRKG2, PPP3CB, CACNA1F, GNGT1, GNG4, VAMP2, GNB4, CACNA1B, CATSPER3, GNAI1, CACNA1H, CACNG4, KCNK5, CALM2, CACNA1E, CACNB2, RYR1, PRKACG, GNG13, CACNB1

Column: mmc2.xlsx-ST14-Unnamed_1
Caption: Document S2. Tables S1–S22
Genes (16): SMARCD3, PPARA, MED1, FABP1, FADS1, NCOA2, HELZ2, CREBBP, CARM1, RXRA, TBL1XR1, NCOA6, TGS1, CHD9, NCOA1, TBL1X

Column: mmc2.xlsx-ST14-Unnamed_2
Caption: Document S2. Tables S1–S22
Genes (37): RRAS, PLXNA4, KIT, JAK1, RND1, RAC1, PLXNA1, IL2RG, SEMA3A, TEK, DPYSL2, ANGPT1, CRMP1, PIK3CA, HSP90AA1, DPYSL4, FES, VEGFA, PAK1, PIK3R1, FYN, HSP90AB1, PAK2, ANGPT2, IL4R, PAK3, DPYSL3, JAK3, DPYSL5, IRS2, FARP2, PLXNA2, LIMK1, PLXNA3, NRP1, IL4, KDR

Column: mmc2.xlsx-ST14-Unnamed_3
Caption: Document S2. Tables S1–S22
Genes (54): CACNG3, KRAS, DLG3, NEFL, DAB1, RASGRF1, RASGRF2, GRIN2B, RELN, PRKACB, DLG4, HRAS, SHISA9, PPP1CA, SIPA1L1, PTPN4, PPP1CB, GRIA4, AKAP9, CAMK2G, BEGAIN, PPP1CC, CACNG5, CAMK2B, CACNG2, LRFN2, LRFN1, GRIA1, GRIN2C, NRAS, GRIN2D, PRKACG, GRIN1, GRIA2, CACNG7, ACTN2, GRIA3, GRIN3B, NOS1, GRIN3A, PDLIM5, PRKACA, CACNG8, CNIH2, FYN, CAMK2A, HTR3A, CAMK2D, OLFM2, CNIH3, GRIN2A, LRP8, CACNG4, DLG2

Column: mmc2.xlsx-ST14-Unnamed_4
Caption: Document S2. Tables S1–S22
Genes (26): PC, ABAT, MCCC1, AOX1, ACAA2, ACSS1, ACADM, HLCS, BCKDHB, HIBADH, PCCA, MCCC2, HADH, ACSS2, AGXT2, BCKDHA, ACSS3, DBT, ALDH6A1, ACAA1, DLD, MCEE, PCCB, EHHADH, HADHB, ECHDC1

Column: mmc2.xlsx-ST14-Unnamed_5
Caption: Document S2. Tables S1–S22
Genes (253): TSR1, RPL35, CSNK1D, RPS6, UTP25, RPL36A, RPL13, RPSA2, HBA1, TRMT112, NOL11, EIF2S1, RPS16, SMG6, RPS4X, RPLP1, WDR43, SSR2, WDR31, RPS10-NUDT3, EEFSEC, EIF5, EIF3CL, RPS20, RPL38, RPL23A, HBA2, FRRS1L, RPS2, RPL36A-HNRNPH2, EIF3E, EIF3K, RPS21, UPF3A, SRPRB, RPS10, PWP2, RPS7, RPL10L, UTP20, EEF1A1, DCAF13, RPL22L1, CASC3, EIF1, UTP15, RPL30, RPN2, SRP68, WDR46, PDCD11, RPS25, EIF4A1, RPL13A, MAGOH, TRAM1, RPL31, RPS12, UBA52, SEC11A, RPL10, RPL24, NOP14, EIF3F, RPL39, UPF3B, RPL22, NCBP2, RACK1, DENR, PNO1, NCBP1, RPS9, RPL14, RPN1, WDR75, EIF3H, UTP14C, RPS27L, BYSL, SRP19, ABCE1, EIF4B, RPL7, EIF3L, SRP54, EIF3M, FCF1, SPCS3, RPL3, RPS8, UPF2, RPL26L1, RPL6, RPL27A, MRPS7, RPP14, UTP14A, RPP40, BUD23, NOL6, DDX49, RPS11, SEC61B, RPL23, GSPT1, WDR3, RPL3L, RPS15A, ETF1, RPSA, UTP3, SMG9, RPL21, RPL9, SEC11C, RPL4, EIF3D, RIOK3, BMS1, DDX47, RPS3A, HEATR1, RPS19, NOB1, NOC4L, RPL39L, EEF1A2, UPF1, EIF2S2, EIF4A2, RPL10A, SSR4, RPP21, EIF1B, EIF3A, RPL26, RPL11, SSR3, HABP4, RPL29, KRR1, RIOK1, SRP72, RPL28, RPS28, RPL35A, RPS26, EIF4G1, SNU13, NOP56, SPCS1, SEC61G, RPL32, EEF2, RPL18, RPS23, PNRC2, RPL36, RPP25, EIF3C, NOP58, DDX52, RPS13, RBM8A, IMP4, RPS29, EIF2S3B, DHX37, RNPS1, EIF5B, SRPRA, RRP9, UTP4, RPL18A, RPS5, SECISBP2, RPLP0, LTV1, TBL3, RPL36AL, PPP2R2A, EIF4H, EIF1AX, SMG1, IMP3, RPL12, FBL, UTP18, RSRC1, UTP6, RPS24, RPLP2, RPP38, EMG1, EIF3J, MAGOHB, MPHOSPH10, RPS15, SPCS2, UTP11, EIF2D, EIF4E, RRP7A, SEC61A1, CSNK1E, SMG7, SMG8, RPL27, SEC61A2, RPL7A, WDR36, EIF3G, RPL17-C18orf32, SRP14, PABPC1, RPS3, DOCK4, PPP2R1A, RPS27A, RPL5, RPL19, PLEC, SSR1, FRRS1, SMG5, RPP30, SERBP1, RCL1, RIOK2, EIF3I, EIF3B, RPL34, SRP9, EIF4A3, DCP1A, C18orf32, PPP2CA, MCTS1, FAU, RRP36, RPS14, EIF2S3, RPS27, GSPT2, RPL37A, RPS18, RPL17, RPS17, RPL8, RPL37, RPL15, DDOST
